Paper: PMC6400990
Gene lists read by software from the paper's tables and supplementary files (Rummagene). Names were converted to human gene symbols, whatever the organism studied; row order is not kept.

Column: 41467_2019_8936_MOESM5_ESM.xlsx-Sheet1-Unnamed_15
Caption: INTERVAL and EPIC-Norfolk studies, and two publicly available summary-level GWAS datasets (Supplementary Table 1). **2**  Supplementary Data 2
Genes (23): ABO, ACADM, ADGRV1, ALDH1L1, AQP9, ARL15, C16orf46, CPS1, ERBB4, FGG, GLDC, GLS2, KIF5B, KLKB1, KPNB1, MAST3, PKD1L2, PSPH, REEP3, SLC22A3, TUBGCP4, UHRF2, UNC80
